Gene lists read by software from the paper's tables and supplementary files (Rummagene). Names were converted to human gene symbols, whatever the organism studied; row order is not kept.

Genes (7): CSNK1G2, IRAK3, LY96, TLR1, TLR2, TLR4, TLR8
Column: pone.0062870.s001.docx-0-Gene_Symbol
Caption: Premix Ex Taq™ (TaKaRa, Dalian, China). Primer sequences of target genes were provided in **Table S1**  Primer sequences of TLR-related genes and CSNK1G2 reference gene.(DOCX)  Click here for additional data file

Paper: PMC3641099
